Paper: PMC2855983
Source: Rummagene, which extracts columns of genes from supplementary tables. Genes are given as human symbols even where the study used another organism, and not in the table's order.

Column: CDI2010-914945.nxml--Cytokines
Caption: survival post-APHSCT. Thus we set out to investigate which cytokine affects NK-15 recovery post-APHSCT. **Table 3**  Univariate analysis of the correlation between cytokines and NK-15IL-1bIL-1raIL-2IL-4IL-5IL-6IL-7IL-8IL-9IL-10IL-12p70IL-13IL-15IL-17EotaxinFGFG-GSFGM-CSFIFN-GIP-10MCP-1MIP-1aMIP-1bPDGFRANTESTNF-αVEGF
Genes (15): IL7 IL1RN IL15 IL2 IL13 CXCL10 CCL2 IL6 IL4 CCL5 IL9 IL5 IL17A IL10 VEGFA
